Paper: PMC8933636
Source: Rummagene, which extracts columns of genes from supplementary tables. Genes are given as human symbols even where the study used another organism, and not in the table's order.

Column: mmc6.xlsx-PPI-source
Caption: Supplementary data 6
Genes (52): ALB CRP CCL2 ADRA2A JUN DRD4 SOD2 GSR CASP3 IL6 MAPK3 MAPK8 IL2 MAPK1 PRKCG CNR2 CXCL8 CASP9 PLCB1 RELA SOD1 TNF BCL2 PRKCA DLG4 GRIN1 APAF1 NR3C1 HMOX1 GSK3A IFNG TGFB1 GSK3B SLC6A4 SIRT1 CNR1 CYP3A4 CDKN1A DRD2 CAT FOS CRH IL1B GRIA2 BCL2L1 NFKB1 ADCY1 OPRD1 NOS2 BAX TP53 MAPK14

Column: mmc6.xlsx-PPI-target
Caption: Supplementary data 6
Genes (54): GRIA1 ABCB1 NR3C1 IL10 HSPA1A TP53 GRIA2 CASP9 FOS NFKB1 GRIN1 NOS1 MAPK3 JUN DLG4 RELA NOS2 ESR2 ALB SLC2A1 PTGS2 TNF IL6 IL1B BAX DRD1 CYP1A2 MAPK14 CASP3 CNR2 NFE2L2 BCL2 SOD1 AKT1 CXCL8 DRD2 CAT GSK3B FGF2 CNR1 DRD5 APAF1 PRKCA HTR1A IL2 BCL2L1 MAPK8 PINK1 CDKN1A DRD3 SOD2 CYP2C19 CAMK2B CALCA

Column: mmc6.xlsx-Dgree-Gene_Symble
Caption: Supplementary data 6
Genes (72): MAPK14 HSPA1A SOD1 CYP2C19 MAPK1 CDKN1A DRD3 GRIA2 ADCY1 PTGS2 ADRA2A DLG4 CYP1A2 PRKCG ESR2 FOS HMOX1 CNR1 CRP IFNG CASP9 APAF1 PLCB1 GRIA1 RELA DRD2 GSR DRD1 IL2 CAT JUN TP53 ABCB1 FGF2 PINK1 CCL2 NFKB1 SLC6A4 PRKCA CNR2 NFE2L2 IL6 AKT1 CYP3A4 DRD4 HTR1A BAX BCL2 BCL2L1 GRIN1 TNF MAPK3 OPRD1 NOS2 IL10 GSK3A DRD5 NR3C1 TGFB1 SOD2 ALB NOS1 CAMK2B GSK3B CRH SLC2A1 CXCL8 CASP3 MAPK8 IL1B SIRT1 CALCA
